Paper: PMC5164948
Gene lists read by software from the paper's tables and supplementary files (Rummagene). Names were converted to human gene symbols, whatever the organism studied; row order is not kept.

Column: v1.xml-Table_1-Unnamed_17
Genes (16): ADCY3 CCDC69 CCR6 CXCR6 HLA-DQA1 HLA-DRB1 IL23R KCNQ2 LSAMP NFKBIZ NOTCH2 PTGER4 TBCK TNC USP25 ZNF649
